Paper: PMC7469919
Gene lists read by software from the paper's tables and supplementary files (Rummagene). Names were converted to human gene symbols, whatever the organism studied; row order is not kept.

Column: Table_2.xlsx-Geneshot_Predicted_from_Co-expr-Term
Caption: et al., 2020, which evaluates the coincidence of genes targeted by the uploaded drugs (**Additional File 2**)  List of genes predicted by DrugEnrichr, whose expression is likely affected by the drugs investigated in this study. List of genes (xlsx)  Click here for additional data file
Genes (229): ACSM2B, CPN2, CYP27A1, C4A, F5, BAAT, SERPIND1, PON3, ASGR1, F12, LEAP2, NFKB1, TTC38, CYP4A22, NAT2, C4BPA, RBP4, PCK1, CYP3A4, PLG, CXCL10, PIPOX, HSD17B13, ACOT12, HGFAC, MST1, UPB1, AKR1C4, ACSM5, SERPINA7, SLC27A2, SERPINA10, HPR, UGT2B10, SERPINF2, EHHADH, FMO5, SLC2A2, ACP2, UGT2B7, HYAL1, ITIH3, UGT1A1, GLYAT, SAA4, HSD17B6, AKR1D1, F2, ADH1A, PBLD, ALB, APOC1, VTN, CYP2A6, ITIH1, SDS, APOC3, SLC39A5, C8B, ALDH8A1, SLC22A7, CD40, FGG, TAT, KLKB1, HPN, DPYS, ANG, PRAP1, CYP2C8, MASP2, UGT1A3, CTSZ, FGA, CYP2C9, ASGR2, APOC4, DIO1, CPB2, ADH4, APOF, C8G, SEC16B, TDO2, SLC17A4, SULT2A1, AFM, HGD, CYP8B1, AGXT2, RGN, PON1, UGT1A4, ENTPD5, CYP2B6, CFHR2, ACAA1, SLC10A1, KHK, SLC28A1, UGT2B15, MTARC2, APOA5, MAT1A, ANGPTL3, CFB, F7, HAO1, SLC25A47, HP, FTCD, DAO, GLYCTK, CYP2E1, EPHX1, GBA3, SERPINA11, GJB1, SLC17A2, FUOM, EPHX2, SLCO1B1, F11, ACSM2A, USP18, OTC, ALAS1, SERPINA4, HNF4A, AKR7A3, NR1H4, CYP2C18, CREB3L3, ORM2, CFHR4, F9, PGLYRP2, ABCB4, MTTP, SERPINA1, C6, MBL2, NFKBIE, HAAO, SLC38A3, UROC1, AMBP, ALDH2, HPD, DMGDH, ARG1, HRG, FGL1, TST, SLC22A10, UGT2B4, LPA, CYP4A11, F13B, PCK2, C3, GLYATL1, SLCO2B1, AGXT, GATM, AOX1, C1QA, IL15RA, LRG1, LAP3, GBP7, SERPINC1, TFR2, ARHGEF10L, KNG1, APOC2, ABCC6, AADAC, PAH, C8A, INHBC, CFHR5, A1CF, PROZ, APOH, SELENOP, ABCB11, ITIH4, ORM1, TMEM82, DHX58, FMO3, PLGLB2, HAMP, G6PC1, FCN2, CFHR3, HPX, ADH1C, CFHR1, BHMT, OASL, HAO2, C1QC, C5, C2, HNMT, FETUB, SLC22A1, CP, TMEM176A, ABCG8, CYP4F2, APCS, C9, SIGLEC1, GYS2, A1BG, GCKR, ADH6, NR1I2, CYP2D6, TMPRSS6, LILRB4, ACMSD, ABCG5, PROC, ITIH2, BHMT2

Column: Table_2.xlsx-Recovered_Sheet2-Term
Genes (869): MYD88, A1CF, SRSF2, DPYS, AXIN1, C1S, ATP9A, ASGR1, OAS2, CARD11, BRSK1, HECW1, SLC28A1, NDRG2, FCGR2B, ENC1, SRCIN1, CAMK2N1, ACSM5, TMEM176A, ARID5A, BRSK2, KLKB1, DNM2, RAB35, MCM6, RFC4, TAT, BCL2, SAA4, PNMA2, MYT1L, SH3KBP1, AOX1, PAH, UGT1A3, CTNND2, C6, MX1, SLC17A4, MSN, DIAPH1, LRRC4B, VSNL1, KCNC2, SLC6A17, SV2A, SNAP91, SPARCL1, PIM3, NUP188, CTPS1, NFKBIE, EHHADH, SYK, GYS2, SLC27A5, DTL, NDE1, BRCA1, KIF22, GALNT17, RRM1, RAB3C, SLC6A7, ARHGDIG, KCNT1, NFKB1, EPHX1, CD79A, GRM5, POLA2, PIK3CD, AURKB, UROC1, KDM2A, TOP2A, UBN1, DIRAS1, GEMIN4, MKNK2, HPCAL4, SMC1A, FMNL1, TICRR, GRB2, NAT2, SCN8A, CDCA4, PTPN6, RUVBL1, DOCK2, SLC12A5, UNC80, CYP2D6, HSD17B6, CKS1B, FABP1, TRIP13, CCR1, UGT2B15, MAPKAPK2, FRMPD4, SYBU, RIN3, CHRNA4, PFAS, OTUD7A, CENPN, CYP2A6, TMPRSS6, NADK, BAAT, DIRAS2, GCKR, KALRN, DRP2, SERPIND1, SCAMP5, GAS7, OTC, KCNC1, HMGB2, H2AX, POLA1, ITIH4, MTHFD1, MAN2B1, SYNGR1, ASTN1, REEP2, CACNA1E, PBLD, SCD5, NCAPG, AKAP6, MPPED1, FAIM2, UCK2, DOK6, ASGR2, ADH4, CASKIN1, SRRM4, CPLX1, AURKA, ZBTB32, INPP5D, HASPIN, STX11, CDCA2, BSN, PREPL, STAT6, NUF2, RAD54L, DNA2, CTNNA2, PPP2R2B, CHST11, IQSEC3, SVOP, KIF15, TUBA1C, ATP8A2, ANG, STXBP2, FCN2, GRIN2A, TPPP, ABCG8, WIPF1, TYMS, CCT3, TTLL7, PNMA3, KCNQ3, GNAO1, NCAPH, KIFC1, BLM, HSD17B13, CPEB3, VASP, MOB3C, GABBR1, TNFRSF14, WDR1, NDRG4, ORM1, TEF, PTK2B, APOF, PNMA8B, TTPA, TGFB1, LYN, C2, SLC22A17, PML, FOXM1, LCP2, CFHR4, ADCY5, UGT1A1, BUB1B, ECT2, MAPK8IP2, CENPO, CREG2, C8G, SLC38A3, DOCK3, NALCN, FMO3, CYP2C9, NCAPG2, CDK5R2, ACSL6, LCP1, PIPOX, C9, ZNF646, STAT1, DLGAP1, UNC13A, DIAPH3, SERPINA11, SAE1, TIFA, SEPTIN3, AGAP1, CCT5, SLC25A47, STXBP5L, FTCD, ANGPTL3, CEP55, MASTL, NGEF, HMMR, AP3B2, EHBP1L1, MAPT, ZWINT, FRRS1L, MYO19, FAM163B, NDOR1, TIMELESS, PIK3R5, GRIN2B, GABRG2, DDX21, MAPK8IP1, N4BP1, RASGRF1, PHF24, KCNN4, UBE2T, KCND3, DAO, ADGRB2, GLYCTK, VAV1, RPH3A, NCAPD2, TAP1, TCF19, C8A, STOX2, GPT, FAM131B, CDCA5, POU2F2, HLA-A, PGAM5, SLC22A10, ATP2B2, PLEKHA2, GPRASP1, ASPM, OPCML, MAT1A, CD48, ADAM22, CDK5R1, CEND1, FBRS, POLE, TRIM9, POLD1, CPLX2, CENPA, GLYAT, SULT2A1, SMIM10L2B, RAB6B, XPO5, FGG, LMTK3, DUSP8, ALDH8A1, UNC93B1, NFASC, SERPINA10, CDC7, GATAD2A, GABRB2, MCM7, SZRD1, UGT2B4, KPNB1, NFKB2, ARHGEF2, GGA3, GBP7, KIF1A, ZNF367, ARHGEF4, RNF112, SEC16B, RAPGEF4, HSPA12A, IDS, SH2B3, HAO1, WDFY4, ARG1, BRPF1, F2, ACSM2B, UGT2B7, IL10RA, PPP6R1, KCNQ2, CD80, KIF3C, CLSPN, SYP, PLCB1, KIF14, SIPA1, TRAF1, STIL, MYO9B, MGME1, GMIP, CSE1L, DEPDC1B, ST8SIA3, ZNF365, PTPN5, MCM5, NFATC1, HPD, GRIA2, XPO6, BIRC5, ENO2, JUN, ATAD2, GRIN1, MCM10, MBL2, SLC22A7, GDF2, IRF7, FNBP1, CADM2, RUNX3, SFXN5, RCC1, ARHGAP17, ABCG5, STAT5A, OGFR, AMBP, DHX34, CDCA8, AGXT, SYT11, POLQ, APOA5, NDC1, NDFIP1, RELT, ARHGAP30, UNC5A, MCM3, VAMP2, HRG, CYP2E1, ORC1, TPX2, LONRF2, ITIH3, CFH, ABCB4, ASPG, RELA, CYP8B1, GPR158, PDZD4, LHFPL4, SHCBP1, BLK, KIF2C, CDCA3, CHN1, SH3BP1, GRK2, COBL, NYAP1, KIF1B, SPAG5, DDN, NR1H4, FETUB, DSCC1, GABRA1, HNRNPF, CAMK2A, PLK4, PON3, DCAF15, KNG1, CYTH1, PROC, SLC13A5, CTDP1, CLCN4, CCNA2, NCF2, PIANP, TRIM25, TNIP1, CD53, DTNA, PCLO, SULT4A1, CYBA, FERMT3, DLG4, BMF, MCM8, SHBG, SNRPB, RUMY4, E2F8, MASP2, RDH16, ARHGAP21, SCN4B, PAICS, PRKCG, RNF19B, LIPC, HAMP, TOLLIP, OLFM1, RNASEH2A, LYNX1, NCAM1, GPR132, SYT1, GLYATL1, CYP2C8, CLIP3, CYP4A11, SNCB, RAC2, SBNO2, KCNJ4, APBA1, PALM, SLC4A10, SCN2B, RASSF5, TTC36, CYP2B6, PKMYT1, NAPB, NUP155, CELF4, DHFR, STXBP1, CYP1A2, TSR1, TOM1L2, CPN2, KIF23, GRIA3, PLEKHO2, MSH6, RUMY2, URB2, KIF5A, ASF1B, CCT4, GRK6, KIF20B, RTN1, RCAN2, ERCC6L, CD40, BHMT2, FGL1, PNMA8A, ATP6V1G2, ATP1A2, ARAP1, CDC25A, PLEK, LECT2, F7, HCLS1, RFTN1, GJB1, NRXN3, SNAP25, PPFIA2, SLC2A2, KLC1, KBTBD11, CLSTN3, ISY1-RAB43, KLF13, RFC3, CYP4F2, KIAA0513, RELB, CYP3A4, MKI67, SV2B, MCM2, CLASP2, HGD, TMEM151B, TMEM151A, CHAF1A, NRXN2, CFHR2, ARHGAP32, TTF2, LMNB1, TMOD2, GABRA4, G6PC1, TK1, E2F1, TMEM82, GOLT1A, PPAN, F13B, STK4, NCDN, PSD, INHBC, MOB3A, STK10, DARS2, MTARC2, NOLC1, ARNT2, PNCK, C4BPA, DNM1, PHYHIP, SP140, CFHR5, HPR, KIF5C, RAD51AP1, RAPGEF5, NUSAP1, CD86, PLEKHO1, RAPGEF1, ZWILCH, PCNA, GNAI2, NUP210, SERPINA4, RAB3A, TYK2, NRROS, TROAP, CYP2C18, GNA13, ZNFX1, FEN1, CYP3A5, PI4K2B, HJURP, C8B, IRF8, PLGLB2, ATP1A3, RTN3, ARHGEF9, AADAC, POLG, UBALD2, NPTXR, UPB1, SMC4, MGAT1, SUPT16H, PARP12, PPP2R2C, ATCAY, RIMS3, SLC38A4, PRKCD, SASH3, HGFAC, TLN1, CCT6A, THEMIS2, SRSF1, SLC8A2, CSK, PCDHGC5, CFHR3, CHL1, MAP2, JPH3, CALM1, ASPNAT, ACSM2A, CMTR1, SLC2A13, HSPD1, ADH1C, CPB2, TOPBP1, GINS4, NEK2, NOD2, PBK, ADCY1, MS4A1, TMEM130, SLC10A1, KIF4A, MAD2L1, SHISA7, LSAMP, ORM2, RBFOX1, ELAVL3, SLC15A3, ADGRB3, SERPINC1, FBXL16, APOH, WDR81, SLCO1B1, SCN2A, CRTC2, TAP2, MCL1, FMO5, RPS6KA1, MYO5A, ITIH1, RRM2, UNC13D, HPN, ADCY7, IRF5, RAN, EZH2, PA2G4, PGBD5, EXO1, KIF20A, RUNDC3A, FBXO5, NAP1L2, PLG, CCNB1, F11, HAUS6, SPTBN4, PLK1, DBNL, CFHR1, CA11, ADPRH, LILRB1, DNAJC9, RIPK1, TRAF3, BHMT, CENPU, C4BPB, DHX15, LRP1B, AEN, ANK2, PACSIN1, DMGDH, KCNA2, KIF18B, SMCR8, JPH4, ADH1A, GBP2, NTRK3, IQGAP1, NRXN1, ATP6V0A1, CCNF, CYP4A22, GTSE1, ANKS1B, THRA, ECHDC2, SYN2, SCN3B, FMNL3, SCN1A, TFR2, NLRC5, SLC17A2, BAZ2A, ACTR2, TARS1, CADM3, MELK, FANCI, EPB41L1, PSD3, APOC4, CHRM1, PON1, PPP1R18, MAP3K3, KCNJ9, MAP1A, STK40, ALB, HAO2, MCM4, IER5, RGS7BP, ADH6, APCS, PTPRJ, CPNE6, CDT1, PRC1, DIO1, MYBL2, APBB1, DSN1, CABP1, KIF11, A1BG, RBP4, SERPINA1, DOCK8, KHNYN, MBD2, KNDC1, SLC22A1, ACOT12, HCK, SMC2, ACTR3, RAP1GAP, RAD18, CCT2, NEIL3, MAPRE3, ARHGAP11A, POC1A, NCKAP1L, KIF18A, ELL, TMPO, AKAP17A, AFM, HPX, SYN1, PGLYRP2, CDC6, IQGAP3, SEPTIN5, DEPDC1, BUB1, MCMBP, MYO1G, RFWD3, MTURN, CAMK2B, SNPH, LPA, CDC20, EML3, TAFA5, AK5, NMNAT2, DNAJC6, MAPK4, LGI3, IL4R, ESPL1, ATP2B3, INCENP, PINK1, ABCB11, SLC17A7, APBB1IP, DOK3, PTPN1, SKA3, PRR11, F12, F9, ELF4, GINS1, CCT7, DLG2, TMEM59L, GCGR, TLR6, AP5B1, C4A, STX1B, GART, ADAR, RGN, RUFY3, TRIM2, EHD1, SEPTIN9, VTN, DEK, MAPK10, AKR1C4, IGF2R, FGA, RACGAP1, NSG2, LAPTM5, PROZ, SP1, NR1I2, RCC2, NCS1, CENPI, CCNB2, SHC3, APOC1, SERPINF2, CDKN3, ABAT, ENTPD5, CIP2A, TCOF1, TDO2, TTBK1, TICAM1, RUMY1, B3GAT1, HP
